Paper: PMC2665050
Source: Rummagene, which extracts columns of genes from supplementary tables. Genes are given as human symbols even where the study used another organism, and not in the table's order.

Column: 1471-2105-10-S3-S2.nxml--Gene
Caption: The result shows top 10 up and down-regulated genes in metastasis samples (Table **3**)  B↔C comparison and modified resultCOLEC11NRBP2FGGART4LBPGADD45BHP /// HPRALBC10ORF11GCKRMGC16121HS3ST2DHRS12MSR1DNASE1MARCOSPAG4INMTAOAHEPO
Genes (17): ALB AOAH ART4 COLEC11 DHRS12 DNASE1 EPO FGG GADD45B GCKR HS3ST2 INMT LBP MARCO MSR1 NRBP2 SPAG4
